Gene lists read by software from the paper's tables and supplementary files (Rummagene). Names were converted to human gene symbols, whatever the organism studied; row order is not kept.

Genes (5): COL2A1, TSPAN12, LRP5, VCAN, FZD4
Column: mv-v19-2040.nxml--Gene_symbol
Caption: family. A total of 38 single nucleotide variations were detected; all are summarized in **Table 2**  Summary of nucleotide variations identifiedFZD4LRP5TSPAN12VCANCOL2A1

Paper: PMC3811992
